Paper: PMC10017475
Source: Rummagene, which extracts columns of genes from supplementary tables. Genes are given as human symbols even where the study used another organism, and not in the table's order.

Column: fphar-14-1147414.nxml--GPX_type
Caption: members have an active center of selenocysteine, which is an important selenoprotein in mammals (**Table 1**)  GPX family structural characteristicsGPX1HydroperoxidesGPX2GPX3GPX4Lipid peroxidesGPX5GPX6Cys(Rats and mice)GPX7GPX8
Genes (8): GPX3, GPX7, GPX5, GPX4, GPX2, GPX8, GPX1, GPX6
